Paper: PMC5785710
Source: Rummagene, which extracts columns of genes from supplementary tables. Genes are given as human symbols even where the study used another organism, and not in the table's order.

Column: mmc2.xlsx-WT_NKX-GFP-Atrial_transcripts
Caption: See also Figures S6 and S7 and **Table S3**  Table S3. Microarray Transcripts
Genes (129): A2M, ACTA1, ACTA2, ACTB, ACTG1, ADAMTS8, ALDH1A1, AMY1C, ANGPT1, ANGPTL4, APCDD1L, ARHGDIB, ARK2C, ART5, ATP2A2, AUTS2, BCHE, BGN, BMP4, C7, CADPS2, CD93, CDH4, CKB, CNTN3, COBL, COL1A2, COL3A1, COL6A2, COL6A3, COLEC11, COLQ, CRABP2, CTXN1, CWC27, CXCL12, DACH1, DACH2, DCN, DDIT4L, DENND2A, DHRS9, EFNB2, ELAPOR2, EVL, F2R, FABP5, FAM174B, FEZ1, FLNB, FOS, FOXC1, FREM1, FREM2, FRMD6, FZD7, GAS1, GFRA3, GPC3, GPR37, HHATL, INSIG2, ISL1, JAG1, KCNF1, KCNG1, KCNQ2, KIAA0319, KLC1, LIMCH1, LMO2, MAP1B, MGARP, MOXD1, MYBPHL, MYH11, NELL1, NELL2, NENF, NR2F1, NR2F2, NSG1, OSR1, PCDH18, PDIA5, PGA3, PGA5, PITX2, PLAT, POTEF, PPM1K, PRAG1, PRDX1, PRR16, PRUNE2, PTCHD1, RASD1, RBP1, RERG, RGS4, RHOU, RPS6KA2, RPS6KA5, SBK1, SEMA3A, SEMA5A, SFRP1, SGK1, SHISA2, SHROOM3, SLIT2, SMOC1, SPOCK1, SST, STC2, TEK, TIAM2, TMEM35A, TMEM74B, TMSB4X, TNFAIP8, TRIL, TUBA1A, TUBB2B, UCHL1, VASH1, VEGFC, VSNL1, WLS

Column: mmc2.xlsx-WT_NKX-GFP-Ventricular_transcripts
Caption: See also Figures S6 and S7 and **Table S3**  Table S3. Microarray Transcripts
Genes (73): ACTN3, ADGRG2, ADM, AHNAK, AHNAK2, ALAS2, ANKRD1, APOC1, ATP1A1, CACHD1, CAPN3, CAV1, CDKN1A, CEBPD, COL22A1, COL2A1, COLEC12, DKK3, DOK4, DPYSL3, ENTREP1, EXTL3, FHIP2A, FHL2, GADL1, GDF15, GJA3, GUCY1A1, HAND1, HEY2, IL4R, IRS1, IRX2, IRX4, JPH1, KCTD12, LAMA4, LBH, LDB3, LRATD2, MASP1, MB, MGST1, MLIP, MT1A, MT1X, MYCN, MYH7, NAV1, NEBL, NPPB, ODAM, PDPN, PKP2, PLCXD3, PLN, PRSS35, RALYL, RCAN2, RRAD, RXRG, S100A4, SC5D, SH3GL3, SMAD6, SMCO4, SUGCT, SYNPO2L, TNFRSF12A, TNFRSF19, TSC22D1, VCAM1, WNT5B

Column: mmc2.xlsx-COUP-KO-COUP-KO_1_Atrial_transcripts
Caption: See also Figures S6 and S7 and **Table S3**  Table S3. Microarray Transcripts
Genes (137): ACTB, ACTG1, ADAMTS8, ADD3, ALDH1A1, ALDH1A2, ALDOC, ALX1, AMY1C, ANGPT1, ANGPTL4, APCDD1L, APLNR, APP, ARHGDIB, ATP5MC1, BCHE, BMP4, C7, CADPS2, CD93, CDH4, CDH5, CKB, CNTFR, COBL, COL1A2, COL3A1, COL5A1, COL6A2, COLEC11, COLQ, CRABP2, CRHBP, CTXN1, CXCL12, DACH2, DHRS9, EFNB2, ELAPOR2, ESAM, F2R, FABP5, FBXO32, FEZ1, FLNB, FLRT2, FMOD, FREM1, FRMD6, FXYD5, FZD7, GALNT10, GAS1, GNB3, GPR37, HAPLN1, HHATL, ICAM2, IFI6, IGFBP6, INPP1, ISL1, JAG1, KCNG1, KIAA0319, LIMCH1, LMO2, MAP1LC3A, MBP, MGARP, MOXD1, MYBPHL, MYH11, NELL1, NELL2, NHERF1, NR2F1, NR2F2, NSG1, OAZ2, OSR1, PCDH18, PITX2, PODN, POTEF, PPM1K, PRDX1, PROM1, PRR16, PRUNE2, PTCHD1, RAB37, RASD1, RASIP1, RBP1, RERG, RGS4, RHOU, RPS6KA2, RPS6KA5, SBK1, SCG5, SEMA5A, SERPINE2, SERPINI1, SFRP1, SFRP5, SGK1, SHISA2, SHISAL1, SLIT2, SMOC1, SOX18, SPOCK1, SPRR2F, ST6GALNAC3, STAMBPL1, TAC3, TAGLN2, TEK, TFPI, TIAM2, TM4SF1, TMEM100, TMEM35A, TMSB4X, TNFAIP8, TRH, TRIL, TUBA1A, TUBB2A, TUBB2B, VASH1, VAV3, VSNL1, ZNF385B

Column: mmc2.xlsx-COUP-KO-COUP-KO_1_Ventricular_transcripts
Caption: See also Figures S6 and S7 and **Table S3**  Table S3. Microarray Transcripts
Genes (61): ACTN3, ADGRG2, AHNAK, ANKRD1, ATF3, CAPN3, CAVIN1, CCN1, CCN2, CD44, CEBPD, CMKLR2, COL22A1, COLEC12, CORO6, CTSC, CYFIP2, DPYSL3, DUSP5, EMILIN2, ENTREP1, EPSTI1, FBN2, GADL1, GUCY1A1, HAND1, HEY2, HSPB2, IRX2, IRX4, KCTD12, LAMA4, LAMB1, LINGO1, LRATD2, LRRN3, LRRN4, MLIP, MYCN, MYH7, MYL2, NAV1, NPPB, ODAM, PDPN, PLCXD3, PPP2R2B, PRDM16, RALYL, RHOQ, RRAD, SC5D, SH3GL3, SUGCT, SYNPO2L, TANC1, TMEM71, TNFRSF19, VCAM1, WNT5B, XIRP1

Column: mmc2.xlsx-COUP-KO-COUP-KO_2_Atrial_transcripts
Caption: See also Figures S6 and S7 and **Table S3**  Table S3. Microarray Transcripts
Genes (93): ADAMTS8, ADD3, ALDH1A1, ALDH1A2, ALX1, ANGPT1, APCDD1L, BCHE, BMP4, BST2, C7, CADPS2, CDH4, CKB, COL1A2, COL3A1, COL5A1, COLQ, CRHBP, CXCL12, DACH1, DACH2, DHRS9, DLK1, EFNB2, ELAPOR2, FABP5, FEZ1, FOS, FOXC1, FREM1, FZD7, GPC3, GPR37, HTRA1, ISL1, KCNA5, KCNG1, KCNQ2, KIAA0319, LIMCH1, LMO2, LRP1B, MAP1LC3A, MGARP, MOXD1, MXRA5, MYBPHL, MYH11, NELL1, NELL2, NHERF1, NR2F1, NR2F2, NSG1, OSR1, PDGFRA, PITX2, PLAT, POTEF, PRDX1, PRR16, PRUNE2, PTCHD1, RAMP1, RASD1, RBP1, RGS4, RHOU, RPS6KA2, RPS6KA5, SEMA5A, SEMA6A, SERPINI1, SFRP5, SGK1, SHISA2, SLIT2, SMOC1, SPOCK1, SPRR2F, SST, TIAM2, TMEM35A, TMSB4X, TRIL, TUBB2A, TUBB2B, TWIST1, VASH1, VEGFC, VSNL1, ZNF385B

Column: mmc2.xlsx-COUP-KO-COUP-KO_2_Ventricular_transcripts
Caption: See also Figures S6 and S7 and **Table S3**  Table S3. Microarray Transcripts
Genes (57): ACTN3, ADGRG2, AEN, ALAS2, ANKRD1, ATP1A1, BEX1, CAPN3, CAVIN1, CDKN1A, CKM, COL22A1, COL4A2, COLEC12, CYFIP2, DGCR6, DPYSL3, EMILIN2, FHL2, GADL1, GPD1L, HEY2, HSPB2, IRX2, IRX4, KCTD12, KEL, KRT19, LAMA4, LAMB1, LINGO1, LRATD2, MGST1, MYCN, MYH7, NAV1, NMRK2, ODAM, PLCXD3, POPDC2, PPP2R2B, RALYL, RPLP0, RRAD, RXRG, SC5D, SH3GL3, SH3RF2, SORCS1, SUGCT, SYNPO2L, SYTL4, TNFRSF19, TRNP1, UGP2, VCAM1, WNT5B

Column: mmc2.xlsx-COUP-red_reporter-Atrial_transcripts_in_COUP-red
Caption: See also Figures S6 and S7 and **Table S3**  Table S3. Microarray Transcripts
Genes (131): A2M, ACTA1, ACTA2, ADAMTS8, ADD3, ADGRL3, ADORA1, ADORA2A, AKR1B15, ALDH1A1, ANGPT1, APCDD1L, AQP10, ART5, ATP2A2, BCAR3, BMP4, C1orf105, C2CD2, C7, CADPS2, CALD1, CD83, CHRNA3, CKB, CNTFR, CNTN3, COL1A2, COL3A1, COL6A1, COLEC11, COLQ, COX7A1, CRABP2, CRHBP, CWC27, CXCL14, DACH1, DACH2, DDIT4L, DENND2A, DHRS9, DLK1, EFNB2, ELAPOR2, EPAS1, F10, FABP5, FBLN2, FBXO32, FEZ1, FLRT2, FOS, FRAS1, FZD7, GAD1, GFOD1, GNB3, GOLIM4, GPC3, GPR37, GPX3, HHATL, INPP1, ISL1, JAG1, KCNA5, KIAA0319, LAMB2, LHX2, MAP1B, MBP, MGARP, MYBPHL, MYH11, MYLK, MYOT, NELL1, NENF, NHERF1, NPPA, NR2F1, NR2F2, NRXN1, NSG1, OSR1, PDGFRA, PDIA5, PDLIM3, PIM1, PITX2, PKDCC, PLCG2, PODN, PPARGC1A, PRDX1, PRDX4, PRR16, PRSS8, PSRC1, PTCHD1, RAB33A, RAB9B, RASD1, RBP1, RERG, RHOU, RPS6KA2, RPS6KA5, RSPO3, SBK1, SERPINF1, SFRP1, SFRP5, SGK1, SHD, SHISA2, SLC10A4, SLC7A2, SMOC1, SPARCL1, SPINK1, SPOCK1, SYT11, THBS1, TMSB4X, VASH1, VEGFC, VSNL1, VTN, ZNF385B

Column: mmc2.xlsx-COUP-red_reporter-Ventricular_transcripts_in_COUP-red
Caption: See also Figures S6 and S7 and **Table S3**  Table S3. Microarray Transcripts
Genes (106): ABLIM1, ACTN3, ADGRG2, ADM, AHNAK, AHNAK2, ALAS2, APCDD1, CACHD1, CACNA1C, CAV1, CAVIN1, CITED2, CMTM7, COL11A2, COL22A1, COL2A1, COLEC12, COXFA4L2, CYFIP2, CYP27A1, DACT1, DGCR6, DGCR6L, DMKN, DOK4, DUSP5, DYSF, EMILIN2, ENTREP1, EPSTI1, EXTL3, FBN2, FGF18, FHL2, GADL1, GCOM1, GJA1, GLUD1, GUCY1A1, HAMP, HAND1, HEY2, IFI27, IFIT1, INHBE, IRX3, IRX4, ISG15, JPH1, KCTD12, KEL, KRT19, LAMA4, LAMB1, LBH, LEFTY2, LRATD2, LRRC49, LRRN3, MAPK4, MASP1, MGST1, MMP23B, MTHFD2, MX1, MYCN, MYH7, MYL2, NAV1, ODAM, PANX2, PDGFD, PDLIM1, PHGDH, PKP2, PLCXD3, PRDM16, PRICKLE1, PYGL, PYROXD2, RHOQ, S100A4, SH3GL3, SLC1A3, SLC27A6, SLC30A3, SNCA, SORBS2, SORCS1, SUGCT, TANC1, TENM4, TF, TMC6, TMEM163, TMEM71, TNFRSF19, TPCN2, TRIM9, TSHZ2, TSPAN32, VCAM1, VCAN, WNT5B, YPEL2

Column: mmc2.xlsx-G-M_vs_G_M-Upregulated_transcripts
Caption: See also Figures S6 and S7 and **Table S3**  Table S3. Microarray Transcripts
Genes (496): ABCA8, ACKR3, ACTB, ACTG1, ACTG2, ACVRL1, ADAM15, ADAMTS1, ADAMTS9, ADAMTSL2, ADCY3, ADGRA2, ADGRF5, ADRA1B, AHNAK, AIF1, AKR1C2, AKR1C4, ALCAM, ALDH1A2, ALKAL2, AMOT, AMY1A, AMY1C, ANGPTL2, ANGPTL4, ANGPTL6, ANKS1B, ANXA1, APLNR, ARAP3, ARF4, ARHGAP22, ARHGAP23, ARHGDIB, ARID5B, BASP1, BCHE, BGN, BMP1, BNC1, BST2, C1QTNF6, C3orf70, C7, CA12, CACHD1, CACNB3, CADM1, CALD1, CAMK2N1, CAPN5, CARD10, CASP4, CAV1, CAVIN2, CCDC3, CCL2, CCN1, CCN2, CCNB2, CCND3, CD24, CD248, CD34, CD93, CDC20, CDC25B, CDC42EP4, CDH1, CDH11, CDH5, CDK4, CDKN1C, CDR2, CEBPB, CEBPD, CENPW, CFI, CGN, CHST15, CHSY3, CLDN11, CLDN15, CLDN5, CLEC14A, CLEC1B, CLEC2D, CLTA, CMTM7, CNN3, CNRIP1, CNTNAP2, COL14A1, COL16A1, COL1A1, COL1A2, COL22A1, COL3A1, COL5A1, COL5A2, COL6A2, COL6A3, COL6A6, COLEC11, COLEC12, CPNE8, CPQ, CPXM1, CRHBP, CRISPLD2, CRMP1, CRTAP, CSPG4, CSRNP1, CTHRC1, CTSK, CXCL12, CYB5R2, CYBA, CYBRD1, CYGB, CYTL1, DAB2, DAPK1, DCN, DCX, DIO3, DKK1, DLK1, DOCK11, DPPA4, DUSP1, ECM1, ECSCR, EFEMP1, EFNB1, EGFLAM, EIF4G2, ELF4, ELMO1, EMILIN1, EML3, EMP1, EMP3, ENC1, ENG, EPAS1, EPDR1, ERRFI1, ESAM, ETS1, ETS2, EVA1B, FAM107B, FAM111A, FAT3, FBLN1, FBLN2, FBN3, FCGRT, FCN3, FGD5, FHL3, FJX1, FLNB, FLRT2, FLRT3, FMOD, FOSB, FOXC1, FOXF1, FOXO3, FRZB, FSCN1, FXYD5, GABRB1, GABRP, GBP1, GBP2, GBP4, GIMAP4, GJA1, GLIPR2, GLT8D2, GMDS, GNG2, GNL1, GPC3, GPR83, GRAP, GSDMD, GYPC, HAND1, HAPLN1, HAS2, HAUS7, HBG1, HBG2, HELZ2, HES4, HEY1, HEY2, HEYL, HLA-A, HLA-E, HLX, HNMT, HOPX, HOXB5, HS3ST3A1, HSPA12B, ICAM2, ID1, IFI16, IFI44, IFI44L, IFI6, IFITM1, IFITM3, IGDCC3, IGF2, IGFBP3, IGFBP4, IGFBP5, IL11RA, IL33, INKA1, ISLR, ITGA5, ITGA9, ITGB2, ITLN1, ITM2A, ITPR3, ITPRIPL2, JUN, KANK2, KANK4, KCNF1, KCNK6, KDELR3, KLF2, KLF6, KLHL4, KLK6, KRT19, LAMB1, LAMC3, LAMP2, LASP1, LDB2, LGALS1, LGI2, LHX2, LIMA1, LIMCH1, LIPA, LITAF, LPAR1, LPAR6, LRATD2, LRP1B, LRP3, LRRC17, LRRC32, LRRC4C, LRRN1, LRRN2, LRRN3, LRRN4, LRRTM1, LTBP4, LTBR, LUM, LY6E, LY6H, LYL1, MAF, MAN2B2, MAP3K1, MARCKS, MERTK, MFAP2, MFAP4, MFNG, MGP, MMP23B, MPZL1, MSN, MTMR11, MX1, MXRA5, MYC, MYCN, MYH9, MYLIP, MYRF, NBL1, NBPF10, NBPF20, NCALD, NCCRP1, NEURL1B, NFIB, NFIX, NFKBIA, NFKBIZ, NIBAN2, NID1, NKD2, NOTCH1, NOTCH3, NPY, NR1H4, NTM, NWD2, NYNRIN, OAF, OIT3, OLFML1, OLFML3, OSBPL10, P3H1, P3H3, PAMR1, PAPPA, PAPSS2, PCDH17, PCDH18, PCOLCE, PDE1A, PDE7B, PDGFRB, PDPN, PEAR1, PENK, PHACTR2, PHGDH, PHLDA1, PIK3IP1, PLAC1, PLAC9, PLAT, PLCE1, PLK2, PLPP3, PLS3, PLSCR3, PLTP, PODXL, POTEF, PPARG, PPFIBP2, PRAG1, PRKCB, PRKD1, PRRX2, PSAT1, PTBP1, PTGDS, PTGES, PTGIS, PTGS2, PTK7, PTN, PXDN, QSOX1, RAB31, RAB32, RAB3IL1, RAB7B, RAB8B, RAC2, RAI14, RAMP2, RARRES2, RASIP1, RBM3, RCBTB2, RCC2, RCN1, RELN, RFTN1, RFTN2, RGL1, RGS4, RHBDF1, RHOU, RNASE1, RND3, ROBO2, RPRM, RPS3, RRBP1, S100A10, S100A11, S100A6, SBSPON, SCARA3, SCD5, SCG5, SEL1L3, SELENOP, SEMA6A, SERPINA1, SERPINE2, SEZ6L2, SFRP2, SH2B3, SH3BGRL3, SHISA2, SHISA3, SHPK, SLC16A9, SLC27A3, SLC2A6, SLC35F2, SLC44A1, SLC7A7, SLN, SMOC2, SNAI2, SNCAIP, SOX18, SOX8, SPARC, SPARCL1, SPATS2L, SPP1, SPRR2F, SPRY1, SRPX2, SSR2, STMN1, STMN2, STMN3, SULF1, SULF2, SUN2, SVEP1, SYT4, TACSTD2, TAGLN, TAGLN2, TBX18, TCEAL2, TCEAL7, TCF21, TCIM, TEK, TENM4, TFPI, TGFB3, TGFBI, TGFBR2, TGFBR3, TGIF1, THBS4, THY1, TJP2, TKT, TLE1, TM4SF1, TMEM119, TMEM158, TMSB15A, TNC, TNFRSF14, TNFRSF1A, TNFRSF1B, TNS3, TOP2A, TPM2, TPM4, TPR, TRAF5, TRIL, TSHZ3, TSKU, TUBA1C, TUBB, TUBB3, TWIST1, UBA7, UBASH3B, UBE2C, UCHL1, VASN, VAV3, VCAN, VIM, VTCN1, WT1, ZFP36, ZYX
